Paper: PMC7730477
Gene lists read by software from the paper's tables and supplementary files (Rummagene). Names were converted to human gene symbols, whatever the organism studied; row order is not kept.

Column: 41467_2020_20059_MOESM7_ESM.xlsx-Sheet1-Unnamed_7
Caption: The proportion of each subcluster varied in the studied lesions (Fig. 5b, Supplementary Fig. 1**4**)  Supplementary Data 4
Genes (60): MT1X, PTN, PLA2G2A, VEGFA, HLA-DRA, COL14A1, BNIP3, CXCL14, FN1, ELN, IBSP, SPP1, ISG15, MMP13, IER3, SFRP2, TYROBP, MFAP5, LOXL2, COXFA4L2, HLA-DRB1, SERPINE1, COL12A1, CLEC11A, MATN3, ACP5, ANGPTL4, VIM, APOE, BST2, CAV1, DDIT4, TPM2, IGFBP4, FTH1, ADM, MMP3, TGFBI, CFD, POSTN, GAPDH, SFRP1, MMP9, COMP, ENO1, CCN5, IGF1, SPON1, PI16, RGS3, HILPDA, RPS17, RPL31, CD74, THBS4, FNDC1, PLIN2, PTX3, B2M, HP

Column: 41467_2020_20059_MOESM6_ESM.xlsx-Sheet1-Unnamed_7
Caption: lineage, plays a vital role in the osteolysis and tumor growth supporting in OS tissues**3**  Supplementary Data 3
Genes (60): STMN1, ATP6V1E1, THOP1, ACP5, H2AZ1, TPM2, H4C3, SIGLEC15, RAC2, TPM1, COL1A1, C1QC, ID1, CTSK, C1QB, LUM, SLC9B2, TIMP1, ATP6V0E1, CCL4, HLA-DRA, TNFRSF12A, MGP, C1QA, RPS27, ID3, CA2, CCL3L1, RPS4Y1, GLRX, CKB, CD14, RPL31, IFITM5, ATP6V1G1, CCL3, MT1X, HLA-DQB1, ATP6V0B, RPL30, PTN, HLA-DRB1, MMP9, TCIRG1, COL1A2, HLA-DPB1, CSTB, FN1, RPL37, HLA-DPA1, CD74, HMGB2, SPP1, ATP6V1B2, SRGN, NUPR1, CCL4L2, TM4SF19, SPARC, MS4A6A

Column: 41467_2020_20059_MOESM8_ESM.xlsx-Sheet1-Unnamed_7
Caption: another important component of the TME, which could stimulate the tumor progression, growth and metastasis4**5**  Supplementary Data 5
Genes (60): PTN, COL12A1, DES, CDKN2A, CCT3, GRM3, COL1A1, ELN, FBN1, DUSP1, MMP9, IGFBP5, FGFBP2, COL3A1, RPS28, ASPN, PRKDC, THBS4, RPS15, IFITM3, GADD45B, ITGBL1, FDPS, SFRP4, COMP, BHLHE41, RPL7, GNAS, DDIT4, DEK, TCF4, FBLN1, LRP1, GAPDH, MT2A, IER3, CCND2, S100A2, RPS17, RPL31, SFRP2, S100A13, SSPN, IBSP, HSPB1, KRT17, A2M, SPP1, CCT2, OSTN, MMP13, EIF1AX, FNDC1, HMGN2, BSG, IFI27, COXFA4L2, CD74, RAMP1, FRS2

Column: 41467_2020_20059_MOESM5_ESM.xlsx-Sheet1-Unnamed_7
Caption: of the malignant chondroblastic cells identified four subclusters with distinct gene expression patterns (Fig. **2**)  Supplementary Data 2
Genes (80): EGR1, RPS17, COL3A1, SULF1, PRELP, NUSAP1, ACAN, COL1A2, LUM, C1QTNF3, COL11A1, SLAMF9, IFITM3, TUBA1B, COL9A2, PCOLCE, ACTC1, COL2A1, BIRC5, CENPF, MT1X, CEBPB, ACTA1, CKS1B, SLPI, CRISPLD1, FOS, H2AZ1, LGALS1, SCRG1, SNORC, SERPINE2, ZFP36, CCN2, UBE2C, MT2A, HILPDA, TUBB, IL17B, H1-5, TYMS, MYL11, STMN1, UBE2S, IER2, RPL13A, HMGB2, ATAD2, MUC1, FGFBP2, DDIT4, BSG, S100A1, CKB, HAPLN1, SCGB3A2, IGFBP5, EPYC, IBSP, COL9A1, B2M, CNMD, H4C3, PENK, ANGPTL4, TOP2A, TMSB4X, COL9A3, TMSB10, BST2, COL11A2, IFITM2, COL1A1, TGFBI, TIMP1, SERPINI1, KLF2, PCLAF, SPP1, PTTG1

Column: 41467_2020_20059_MOESM9_ESM.xlsx-Sheet1-Unnamed_7
Caption: the myeloid cells revealed 10 distinct subclusters comprising monocytes, TAMs, DCs, and neutrophils (Fig. **6**)  Supplementary Data 6
Genes (175): MX1, HLA-DQA2, IFNGR1, CXCL10, CTSH, RPL13A, GBP1, FBP1, IL32, FOSB, BCL2A1, HMOX1, CLEC11A, LYZ, EREG, C1orf54, HLA-DRB5, CCR7, IBSP, INHBA, SELENOP, C12orf57, OLR1, CLEC9A, JUN, CCL3L1, HSPH1, IFIT3, IFIT2, MT-CO3, NR4A2, GCHFR, MX2, CKLF, S100A4, HLA-DPB1, IFIT1, TNFSF10, TIMP1, RPL31, S100A13, COL1A2, PKIB, LY6E, RSAD2, LAMP3, SPARC, PDLIM1, IL7R, RPL7A, CCL17, S100B, COL1A1, RPS6, FSCN1, S100A12, CPNE3, NUPR1, A2M, FABP4, RPLP2, RPS17, HLA-DQA1, IL1B, RPL10A, CSTA, CTSL, ISG20, CCL18, FCGBP, CTSD, SNX3, HLA-DPA1, NAMPT, CXCL2, CXCL3, ISG15, VCAN, JAML, AREG, CRIP1, FN1, CD69, RNASE1, RPS2, ZFAND2A, STMN1, IGFBP2, S100A9, ALDH2, CCL22, CCL8, MARCO, ARF6, S100A8, SERPINA1, SOCS3, CES1, HERC5, RPL3, FCN1, CD300E, CTSB, BTG1, SOD2, CST7, ID2, IER3, EBI3, FTL, PPP1R15A, KLF6, LTB, NUB1, RPS20, CTSZ, SPP1, TXN, SRGN, IRF8, G0S2, RPSA, IFI6, RPL5, LGMN, MCEMP1, PPA1, IFITM3, MMP9, GPNMB, APOE, FCER1A, BASP1, CD1E, KLF2, CCL3, GPR183, CD1C, HLA-DRA, DNAJB1, LGALS2, HMGA1, APOC1, APOBEC3A, IFI27, LUM, CCL19, HLA-DQB1, CCL4, LGALS3, SLC40A1, FCGR2B, RPL7, RETN, FABP5, CD52, PLA2G7, SERPINH1, IFI44L, EGR1, OAS1, PLIN2, RAB13, TSPO, GSN, SUB1, FOLR3, EEF1B2, CCL4L2, IDO1, CLEC10A, LIPA, HSPB1, MARCKSL1, BIRC3

Column: 41467_2020_20059_MOESM10_ESM.xlsx-Sheet1-Unnamed_7
Caption: OS cells highly expressing osteoblastic cell markers and cell proliferating markers TOP2, PCNA, and MKI6**7**  Supplementary Data 7
Genes (157): SMC4, GZMM, JCHAIN, TCF4, TUBB, GNG4, SPON2, PLEK, MKI67, MT1X, CCL4L2, CENPF, EIF4E, MT-ND5, PIM2, SH2D1A, CEBPD, XCL1, FCGR3A, RBPJ, KLRF1, CLEC11A, BTG2, FABP5, TPT1, NPC2, CMC1, CD74, H4C3, IL32, CD7, XCL2, MT-CYB, FOXP3, HCST, CD82, CD8B, G0S2, MT-ND3, AREG, COL3A1, BCL11A, GNLY, FOS, TK1, DPT, IER5, CST7, LTB, TCEAL9, JUND, CARD16, TIGIT, PTPRC, TUBA1B, UGCG, RRM2, CD8A, APOBEC3G, GZMB, HMGB2, RPS20, PCNA, UBE2S, RESF1, PCP4, FGFBP2, TCL1A, PSMA2, GZMH, HLA-DPB1, KLRB1, FOSB, GZMA, TYROBP, PDCD1, MORF4L2, TMEM107, HMGN2, IGFL2, BATF, FKBP5, NUSAP1, NKG7, MT-ATP6, RPL13A, DUSP2, ICA1, HBB, PCLAF, S100A10, GPR183, GZMK, LCP1, TYMS, CCL5, ZFP36L2, IRF7, IL2RA, CTSW, H2AZ1, RNF213, HOPX, NFKBIA, CCL4, ALOX5AP, BEX3, TSHZ2, GLRX, TPM1, NMB, S100A11, KRT81, SERPINH1, MZB1, KRT86, DUSP4, FCER1G, CSF2, PTTG1, TSPAN13, TOP2A, RGS1, TNFRSF4, IL7R, AHNAK, MT-ND1, LUM, PMAIP1, UBE2C, COXFA4L2, CXCL13, ICOS, CD247, PGM2L1, RGS16, HLA-DRA, CLIC3, STMN1, CCL3, KLRD1, GADD45A, CCL3L1, TNFRSF18, ITM2A, PRF1, RPL31, CD27, ANXA2, CD40LG, PLAC8, TCEAL4, HLA-DPA1, TNFAIP3, RPS17, KLRC1, LAIR2

Column: 41467_2020_20059_MOESM4_ESM.xlsx-Sheet1-Unnamed_7
Caption: Unbiased clustering of the cells identified **1**  Supplementary Data 1
Genes (113): CCNB2, COL11A1, H2AZ1, SAT1, FOSB, ASPN, HSPA1B, TPX2, ATAD2, RHBDL2, IFITM5, MCL1, MMP13, PTTG1, TMEM106C, VEGFA, AOC2, HTRA1, GOLGA8A, NUSAP1, TOP2A, OGN, CENPF, COXFA4L2, C1orf56, NPW, WSB1, DEK, GSTA1, PCLAF, TUBB, RPL30, RRM2, CENPE, TAGLN, GAPDH, TYMS, STMN1, ARL6IP1, LYPLA1, OMD, CD74, HLA-DRA, ISG15, ASPM, WWP2, IER2, GAL, MYL9, MRPL15, RPS5, ACP5, FN1, BSG, UBE2C, TPI1, SERPINF1, IGFBP2, S100A1, IGFBP5, H1-5, LDHA, DCN, JUN, SSPN, SON, HSPA1A, CST3, MT-ND3, HLA-B, TUBA1B, ANKH, MKI67, HMGB2, CRABP2, CDKN3, CLSPN, CCNB1, NNMT, FTL, CRISPLD1, POSTN, HAPLN1, RANBP1, SMC2, TK1, LUC7L3, IFI27, SPP1, CKAP2, TYROBP, HLA-DRB1, RNMT, ACTA2, H4C3, CDC20, UBE2S, PCNA, FOS, BIRC5, COL3A1, UBE2T, IBSP, NPM1, RPS4Y1, TUBA1C, DUT, RPL31, A2M, RPL38, LUM, CALD1, TIMP3
